Paper: PMC3502514
Gene lists read by software from the paper's tables and supplementary files (Rummagene). Names were converted to human gene symbols, whatever the organism studied; row order is not kept.

Column: 1751-0147-54-59.nxml--Gene_symbol
Caption: (2 to 8.7 fold) in lactating compared to non-lactating sows (P < 0.05, Table **3**)  Relative transcript levels of genes encoding acute phase proteins in the liver of lactating and non-lactating sows on day 20 of lactationHPFGGCFBCRPLBP
Genes (15): ACTB, ATP5MC1, CFB, CRP, FGG, GPX1, GSR, HMOX1, HP, LBP, NQO1, PRDX6, SOD1, TXNRD1, UGT1A1

Column: 1751-0147-54-59.nxml--Unnamed_0
Genes (5): CFB, CRP, FGG, HP, LBP
